Paper: PMC10748409
Source: Rummagene, which extracts columns of genes from supplementary tables. Genes are given as human symbols even where the study used another organism, and not in the table's order.

Column: Table_4.xlsx-Sheet1-Supplementary_Table_S4_Sequencing_run_metrics_of_the_samples_Number_of_variants_found_with_each_caller; Table_2.XLSX-20230721_CL_samples_and_clinica-Supplementary_Table_S2_Overview_of_the_samples_used_for_technical_validation_of_the_TiHoCL_targeted_sequencing_panel
Caption: Click here for additional data file
Genes (17): RPS21, RPS19, RPS13, RPS18, RPS27, RPS25, RPS29, RPS20, RPS15, PSMD1, RPS24, RPS17, RPS26, RPS28, RPS23, RPS5, RPS16
